Gene lists read by software from the paper's tables and supplementary files (Rummagene). Names were converted to human gene symbols, whatever the organism studied; row order is not kept.

Genes (15): RASGRP2, DDIT3, EFNA4, ELK1, GAPDH, EFNA2, RAC2, CACNG4, NTRK2, ELK4, IL1A, AR, JUND, RASGRP3, ATF2
Column: 12916_2023_2826_MOESM2_ESM.docx-1-Unnamed_0
Caption: Department of Anorectal Surgery at Affiliated Jinhua Hospital, Zhejiang University School of Medicine (Table S**1**)  Additional file 2: Table S1. The clinical information of CRC patients. Table S2. The list of qPCR primers in this study. Table S3. Sequence of shRNA. Table S4. List of genes with >2-fold differential expression in the MAPK signalling pathway from RNA-seq results

Genes (13): RASGRP2, EFNA4, RASGRP3, IL1A, ELK4, ELK1, EFNA2, JUND, CACNG4, RAC2, DDIT3, NTRK2, ATF2
Column: 12916_2023_2826_MOESM2_ESM.docx-3-Gene_ID; 12916_2023_2826_MOESM2_ESM.docx-3-Gene_Name

Paper: PMC10071743
